Paper: PMC4143879
Source: Rummagene, which extracts columns of genes from supplementary tables. Genes are given as human symbols even where the study used another organism, and not in the table's order.

Column: ijerph-11-08581.nxml--SLN
Caption: of cells for 24 h with SLNs, and the CC50 values are shown in **Table 3**  CC50 of SLN in fibroblast cells NIH/3T3F1F2F3F4F5F6F7F8F9
Genes (7): F3 F2 ATP5PF F8 F5 F7 F9
